Paper: PMC7000475
Source: Rummagene, which extracts columns of genes from supplementary tables. Genes are given as human symbols even where the study used another organism, and not in the table's order.

Column: hs9-4-e318-s001.docx-7-Gene
Caption: Supplemental Digital Content
Genes (22): FLT3, NT5C2, ETV6, JAK1, CREBBP, CDKN2A, IKZF3, TP53, RB1, CDKN2B, JAK3, PAX5, NRAS, BRAF, IKZF1, KRAS, PTPN11, NR3C1, IKZF2, BTG1, JAK2, EBF1

Column: hs9-4-e318-s001.docx-8-Gene
Caption: Supplemental Digital Content
Genes (18): IKZF1, KRAS, IKZF2, IKZF3, FLT3, TP53, JAK3, CDKN2B, CDKN2A, ETV6, NR3C1, NT5C2, PAX5, JAK2, NRAS, CREBBP, PTPN11, RB1

Column: hs9-4-e318-s001.docx-12-Gene_1
Caption: Supplemental Digital Content
Genes (12): BTG1, TP53, NRAS, NT5C2, EBF1, PAX5, IKZF1, CREBBP, PTPN11, ETV6, KRAS, RB1

Column: hs9-4-e318-s001.docx-17-Gene
Caption: Supplemental Digital Content
Genes (5): IKZF1, KRAS, IKZF2, JAK2, JAK3

Column: hs9-4-e318-s001.docx-18-Gene
Caption: Supplemental Digital Content
Genes (5): NR3C1, PAX5, NT5C2, NRAS, KRAS

Column: hs9-4-e318-s001.docx-21-Gene; hs9-4-e318-s001.docx-22-Gene
Caption: Supplemental Digital Content
Genes (11): KRAS, RB1, CREBBP, PAX5, NRAS, IKZF1, EBF1, BTG1, TP53, ETV6, PTPN11
